Paper: PMC11341823 (part 1 of 3)
Gene lists read by software from the paper's tables and supplementary files (Rummagene). Names were converted to human gene symbols, whatever the organism studied; row order is not kept.

Column: 41419_2024_7011_MOESM4_ESM.xlsx-mRNA-qPCR_primers-List_of_primers_used_for_measuring_mRNA_expression_by_RT-qPCR
Genes (8): GAPDH NRP2 SNAI1 SNAI2 TWIST1 TWIST2 ZEB1 ZEB2

Column: 41419_2024_7011_MOESM5_ESM.xlsx-ChIPseq_positive_promoters-List_of_promoters_positive_for_ChIP-seq_signals_shown_in_F_1A
Genes (1939): A1CF A2M AASS ABCA13 ABCA6 ABCA8 ABCA9 ABCB1 ABCB4 ABCB5 ABLIM1 ABRA ACADL ACAN ACE ACHE ACKR1 ACKR3 ACO1 ACOXL ACP7 ACSF3 ACSS1 ACTC1 ACTN2 ACVR1C ACY3 ADAMDEC1 ADAMTS1 ADAMTS16 ADAMTS17 ADAMTS18 ADAMTS19 ADAMTS3 ADAMTS6 ADAMTS8 ADAMTS9 ADAMTSL1 ADAMTSL3 ADARB2 ADCY1 ADCY2 ADCY5 ADCY8 ADCYAP1 ADD3 ADGRB3 ADGRE3 ADGRG7 ADGRL2 ADGRV1 ADORA1 ADRA1A ADRA2A ADRB2 AFF2 AFF3 AGAP2 AGTR1 AHR AHSG AIM2 AK9 AKAIN1 AKT3 ALCAM ALDH1A1 ALDH1A2 ALDH3B2 ALK ALOX5 ALOX5AP ALX1 AMER2 AMER3 AMMECR1 AMOT AMPH AMZ1 ANGPT1 ANK2 ANK3 ANKFN1 ANKRD30BL ANKRD34C ANKRD35 ANKRD6 ANKRD63 ANKRD7 ANKS1B ANKUB1 ANO2 ANO3 ANO4 ANO5 ANOS1 ANTXR1 ANTXR2 AP1M2 APBA1 APBB1IP APLN APLNR APOB AQP4 ARFGEF3 ARG2 ARHGAP15 ARHGAP22 ARHGAP24 ARHGAP28 ARHGAP36 ARHGAP6 ARHGEF40 ARHGEF6 ARID3B ARID3C ARID5B ARMCX3 ARMCX6 ARMH4 ARPP21 ASB2 ASB4 ASCL1 ASCL2 ASCL4 ASIC1 ASIC2 ASTN1 ASTN2 ASXL3 ASZ1 ATF3 ATL1 ATOH1 ATOH8 ATP10B ATP12A ATP13A4 ATP13A5 ATP1B2 ATP2A3 ATP2C2 ATP6V1C2 ATP6V1G3 ATP8A1 ATP8B2 ATP8B4 ATRNL1 ATXN7L1 AVPR1A AVPR1B AXIN2 B3GALT5 B3GAT1 B3GAT2 B3GNT6 B4GALNT2 B4GALNT3 BAALC BACH2 BAGE BAMBI BATF3 BCAS1 BCL11A BCL2 BDNF BEGAIN BEND4 BET1 BHLHE22 BHLHE41 BICC1 BICDL2 BLID BLNK BMI1 BMP4 BMP6 BMP7 BMPER BMPR1B BNC2 BPIFC BRD3 BRINP1 BRINP2 BRINP3 BRS3 BSPH1 BSPRY BSX BTC BTLA C1QTNF2 C1QTNF7 C2CD4A C4BPA C6 C8A CA10 CA14 CA8 CABS1 CACNA1A CACNA1D CACNA1E CACNA1G CACNA2D1 CACNB2 CACNB4 CACNG2 CACNG3 CACNG4 CACNG5 CACNG8 CADM2 CADM3 CADM4 CADPS CADPS2 CALB1 CALB2 CALCR CALD1 CALHM4 CALN1 CAMK2D CAMK4 CAMKV CAPN6 CARD6 CBLN2 CBLN4 CBX2 CCDC170 CCDC177 CCDC181 CCDC184 CCDC198 CCDC60 CCKAR CCKBR CCL1 CCL11 CCL2 CCL7 CCN4 CCNA1 CCND2 CCNO CCR2 CCR5 CCSER1 CD1A CD1B CD1C CD1D CD1E CD200 CD200R1 CD300E CD58 CD5L CD69 CD70 CDC20B CDC37 CDC42EP3 CDC42EP5 CDC50B CDH1 CDH10 CDH13 CDH2 CDH20 CDH22 CDH26 CDH3 CDH4 CDH6 CDH7 CDH8 CDHR1 CDK5R2 CDK6 CEACAM21 CEACAM4 CEACAM7 CEBPA CELF2 CELF3 CELF4 CELF6 CEMIP CERKL CES5A CFAP299 CFAP58 CFAP65 CFAP99 CFH CFHR5 CFTR CGA CGN CH25H CHAT CHGB CHL1 CHN2 CHODL CHP2 CHRDL1 CHRDL2 CHRM1 CHRM2 CHRM3 CHRNA2 CHRNA3 CHRNA7 CHRNB2 CHST4 CHST8 CHST9 CHSY3 CIMAP1C CITED1 CLC CLDN17 CLDN7 CLDN8 CLEC12A CLEC12B CLEC2A CLEC4D CLEC4E CLIC5 CLIC6 CLK3 CLSTN2 CLUL1 CLVS1 CMA1 CMKLR1 CMTM8 CNGA2 CNGB3 CNR1 CNTFR CNTN1 CNTN2 CNTN4 CNTN5 CNTN6 CNTNAP4 CNTNAP5 COBL COL12A1 COL13A1 COL19A1 COL21A1 COL25A1 COL2A1 COL4A4 COL6A5 COL8A1 COL9A1 COLEC10 COLEC12 COPZ2 CPED1 CPLX2 CPLX3 CPNE4 CPNE5 CPVL CR1 CR2 CRB1 CRCT1 CREB5 CREG2 CRISPLD1 CRNN CRYBG3 CSGALNACT1 CSMD1 CSMD3 CSNK1A1L CSRNP3 CSRP1 CSRP2 CTLA4 CTNNA2 CTNNA3 CTSG CTTNBP2 CTXN2 CTXN3 CUX2 CXADR CXCL1 CXCL3 CXCL5 CXCR4 CXXC4 CYBRD1 CYP11B1 CYP11B2 CYP1B1 CYP24A1 CYP26A1 CYP26B1 CYP27B1 CYP27C1 CYP2A7 CYP2J2 CYP39A1 CYS1 DAAM1 DAAM2 DAB1 DAB2 DACH1 DACH2 DACT1 DAPK2 DBX1 DBX2 DCC DCD DCLK2 DCN DCSTAMP DEFB115 DEFB118 DEFB119 DEFB121 DEFB126 DEGS2 DGKB DGKG DGKI DGKK DHH DHRS3 DIRAS2 DKK2 DLC1 DLG2 DLGAP1 DLGAP4 DLL1 DLX3 DLX4 DLX5 DLX6 DMBT1 DNAH6 DNAH9 DNM3 DOCK10 DOCK11 DOCK3 DOCK4 DOK5 DOK6 DPP10 DPP6 DPYS DPYSL3 DPYSL5 DRAXIN DRC5 DRD1 DRD2 DRD3 DSC2 DSCAML1 DTNA DTNB DUSP22 DYSF EBF1 EDAR EDIL3 EDN1 EDN3 EFNA3 EGFL6 EGFLAM EGR2 EGR3 ELAVL2 ELAVL4 ELMO1 ELN ELOVL3 EMC2 EMILIN1 EML4 EML5 EML6 EMX1 ENPP2 ENPP5 ENTPD1 EPB41L3 EPB41L4A EPCAM EPHA10 EPHA3 EPHA5 EPHA6 EPHA7 EPHB6 EPN3 ERBB4 ERP27 ESM1 ESR1 ESR2 ESRP1 ESRRG ETS1 ETV4 EVX2 EYA1 EYA4 F13A1 F5 FABP4 FABP7 FABP9 FAM110C FAM120B FAM131B FAM133B FAM135B FAM13C FAM162B FAM163A FAM181B FAM184A FAM20A FAM237A FANCE FATE1 FBN3 FBP1 FBRSL1 FBXL7 FCAMR FCAR FCRL1 FCRL3 FCRL4 FERD3L FEZF2 FFAR2 FGA FGF12 FGF13 FGF14 FGF20 FGF23 FGF3 FGF5 FGF9 FHAD1 FHL5 FIBIN FIGN FKBP1B FLG FLI1 FLT1 FLT3 FMO1 FMO2 FN1 FNDC4 FNDC5 FOLH1 FOLR2 FOXA1 FOXA3 FOXB1 FOXC1 FOXI2 FOXI3 FOXN1 FOXN4 FOXO4 FOXP1 FOXP2 FOXQ1 FPR2 FRAS1 FRAT2 FREM3 FRK FRMD4A FRMD4B FRMPD1 FRMPD4 FSHR FST FSTL4 FSTL5 FTMT FUT9 FXYD3 FXYD6 FXYD7 GAB2 GAB3 GABRA2 GABRA4 GABRB1 GABRB2 GABRB3 GABRE GABRG1 GABRG3 GABRQ GABRR3 GADL1 GAL3ST4 GALNT13 GALNT15 GALNT3 GALNT8 GALNT9 GALNTL6 GAP43 GAPT GAS2 GASK1A GASK1B GATA5 GATM GBA3 GBX1 GCG GCGR GCKR GCSAML GDF6 GDNF GFI1B GFRA1 GFY GIMAP5 GIMD1 GJA1 GJA3 GJB2 GJC3 GJD2 GLI1 GLIPR1L1 GLRB GLYAT GMNC GMPR GNAS GNG8 GOLGA7B GOLM1 GPAT3 GPC5 GPC6 GPM6A GPM6B GPR101 GPR149 GPR15 GPR158 GPR160 GPR162 GPR26 GPR37 GPR50 GPR63 GPR78 GPR85 GPRIN3 GPX6 GRB10 GRB14 GREB1 GREM2 GRHL2 GRHL3 GRIA1 GRIA2 GRIA4 GRID2 GRIK1 GRIK3 GRIN2A GRIN2B GRIN3A GRM1 GRM3 GRM4 GRM7 GRM8 GRP GRXCR1 GSN GSTP1 GSX1 GSX2 GTF2A1L GUCA1C GUCY1A1 GUCY1A2 GUCY2F GULP1 GYS2 GZMK HAPLN1 HAPLN2 HAS2 HBE1 HBG1 HCAR1 HCN1 HDAC9 HDGFL3 HECW1 HELB HELT HEMGN HERC5 HES7 HEY2 HGF HHIP HHLA1 HJV HLF HMCN1 HMGB4 HMSD HOPX HOXB3 HOXB4 HOXB7 HOXB8 HOXB9 HOXC8 HOXD11 HP HPGD HRH2 HRH3 HRK HRNR HS3ST1 HS3ST2 HS3ST4 HS3ST5 HS6ST3 HSD17B2 HTR1B HTR1E HTR1F HTR2A HTR4 HTR5A IAPP ICA1 ID4 IFI16 IFNA13 IFNA2 IFNA5 IFNA6 IGDCC3 IGDCC4 IGF1 IGF2BP1 IGF2BP3 IGFBP5 IGFBP7 IGFL1 IGFL4 IGFN1 IGLON5 IGSF10 IGSF11 IGSF21 IGSF3 IGSF9 IKZF1 IKZF3 IL10 IL10RA IL12B IL17A IL18RAP IL19 IL1RAPL2 IL20RA IL26 IL37 IL5RA IL7 ILDR2 INHBB INSM2 INSYN1 IQGAP2 IQSEC2 IRF8 IRS4 ISL1 ISLR2 ISM1 ITGA11 ITGA7 ITGA8 ITK ITPRIPL1 JAKMIP2 JAM2 JAM3 JAML KALRN KANK1 KAT2B KAZN KCNA1 KCNA2 KCNA3 KCNA5 KCNA6 KCNAB1 KCNB2 KCNC3 KCND2 KCND3 KCNE4 KCNG1 KCNH5 KCNIP1 KCNIP4 KCNJ15 KCNJ16 KCNJ3 KCNJ6 KCNJ8 KCNJ9 KCNK10 KCNK12 KCNK13 KCNK2 KCNK4 KCNK9 KCNMB2 KCNMB4 KCNN1 KCNN3 KCNQ2 KCNQ3 KCNQ5 KCNS3 KCNT2 KCNV1 KCTD1 KCTD16 KCTD8 KDF1 KEL KHDRBS2 KHDRBS3 KIAA0319 KIAA1217 KIAA1614 KIF1A KIF21B KIF26B KIF2B KIRREL3 KISS1 KIT KLF14 KLF15 KLHDC8A KLHL14 KLHL32 KLK1 KLK2 KLK3 KLK4 KLRF1 KMO KPRP KRT1 KRTAP11-1 KRTAP12-1 KRTAP13-1 KRTAP13-2 KRTAP13-3 KRTAP13-4 KRTAP15-1 KRTAP19-1 KRTAP19-5 KRTAP19-8 KRTAP21-1 KRTAP23-1 KRTAP24-1 KRTAP25-1 KRTAP26-1 KRTAP27-1 KRTAP5-5 KRTAP5-9 KRTAP8-1 KRTAP9-4 KRTAP9-9 L3MBTL4 LAD1 LAIR1 LAIR2 LAMA1 LAMA2 LAMB1 LARGE1 LBH LCE1A LCE1B LCE1C LCE1D LCE1E LCE1F LCE2A LCE2B LCE2D LCE6A LDB2 LDLRAD4 LEF1 LELP1 LEMD1 LGALS13 LGI2 LGI3 LGR5 LGR6 LHFPL3 LHFPL4 LHX4 LHX5 LHX9 LILRA1 LILRA2 LILRA3 LILRA5 LILRB1 LILRB2 LILRB4 LILRB5 LIN28B LIN7A LINGO1 LINGO2 LIPG LIPK LKAAEAR1 LLGL2 LMO2 LMO3 LONRF2 LONRF3 LPAR1 LPL LPO LRAT LRATD1 LRCH2 LRFN5 LRIT2 LRP1B LRP2 LRP4 LRRC15 LRRC30 LRRC38 LRRC3B LRRC4C LRRC55 LRRC7 LRRC71 LRRC72 LRRC9 LRRCC1 LRRN1 LRRTM1 LRRTM3 LSAMP LTBP4 LUM LUZP2 LY6H LYPD1 LYPD6B LYRM9 LYSMD2 LZTS1 MAD2L2 MAEL MAF MAGEL2 MAK MAL2 MAML3 MAN1A1 MAP2K6 MAP3K13 MAP7 MAPK4 MAPKAPK2 MAPRE2 MAPRE3 MARCKS MARK1 MARVELD3 MAS1 MAST4 MATN3 MBNL3 MC3R MCTP1 MCTP2 MDFIC MDGA1 MDK MECOM MEF2C MEGF10 MEGF11 MEIS3 MEOX2 MERTK MGAM2 MID1 MINAR1 MKRN3 MKX MLLT3 MLLT6 MMP10 MMP16 MMP2 MMP3 MMRN1 MOB3B MOBP MORC1 MOS MOXD1 MPO MPP1 MPP2 MPP7 MPPED2 MROH5 MS4A1 MS4A12 MS4A13 MS4A14 MS4A15 MS4A2 MS4A3 MS4A4A MS4A5 MS4A6A MS4A7 MSC MSI1 MT1HL1 MTCL3 MTMR6 MTUS1 MTUS2 MUC15 MXI1 MXRA5 MYB MYCN MYCT1 MYH1 MYH11 MYH13 MYH15 MYH2 MYH4 MYLK4 MYO10 MYO5B MYO5C MYO6 MYOCD MYOM2 MYRIP MYT1 MYT1L N4BP3 NAALAD2 NACA2 NAV1 NAV2 NCALD NCAM1 NCAM2 NCAN NCKAP1L NCKAP5 NDN NDNF NDRG2 NDST4 NECAB1 NECTIN3 NEFL NEGR1 NELL1 NELL2 NEURL1 NEUROD1 NEUROD2 NEUROD4 NEUROD6 NEUROG2 NEUROG3 NFATC2 NFE2 NFIA NGFR NHLH2 NIBAN1 NINJ2 NKAIN2 NKAIN3 NKX2-4 NLGN1 NLGN4X NLRP11 NLRP13 NLRP5 NLRP8 NLRP9 NME8 NMU NOL4 NOS1 NOTCH3 NOTUM NPAS1 NPAS3 NPAS4 NPFFR1 NPFFR2 NPL NPNT NPPB NPS NPSR1 NPTX1 NPTX2 NPVF NPY NPY1R NPY2R NPY5R NR1D2 NR3C2 NR5A2 NREP NRG1 NRG3 NRN1 NRP2 NRXN1 NRXN2 NRXN3 NSG2 NSUN7 NTF3 NTM NTN1 NTN4 NTNG1 NTNG2 NTRK1 NTRK2 NTS NTSR1 NXPE1 NXPH1 NXPH2 NXPH3 NXPH4 OC90 OCLN OGDHL OLFM1 OLFM2 OLFM3 ONECUT1 ONECUT2 OOSP2 OPALIN OPCML OPN5 OPRD1 OPRL1 OR10A3 OR10G4 OR10G7 OR10H2 OR11G2 OR13C3 OR13F1 OR14I1 OR1A2 OR1D2 OR1G1 OR2AG2 OR2B11 OR2G2 OR2K2 OR2S2 OR2Y1 OR3A1 OR4C3 OR4D1 OR4D10 OR4D2 OR4K1 OR4K13 OR4K2 OR4K5 OR4L1 OR4N4 OR4X2 OR51E1 OR51E2 OR51G1 OR51Q1 OR51V1 OR52A5 OR52D1 OR52H1 OR52K1 OR56A1 OR5AC2 OR5AU1 OR5H15 OR5K3 OR5K4 OR6B2 OR6C3 OR6C6 OR6C65 OR6C68 OR6C70 OR6C74 OR6C75 OR6F1 OR6K2 OR6N1 OR6N2 OR6T1 OR9A4 OR9I1 OSBP2 OSTN OTOP2 OVCH2 OVOL1 OVOL2 OXR1 OXTR P2RX2 P2RY1 P2RY2 P3H2 PAH PAK3 PAK5 PAK6 PALLD PALMD PAPPA PAQR5 PARD3B PARM1 PAX4 PCDH1 PCDH15 PCDH17 PCDH19 PCDH20 PCDH9 PCED1B PCLO PCP4 PCP4L1 PCSK1 PCSK2 PCSK5 PDE1B PDE1C PDE2A PDE3A PDE4B PDE4D PDE4DIP PDE8B PDGFRA PDYN PDZRN4 PEG10 PELI2 PEX5L PFKFB2 PGLYRP4 PGR PHACTR1 PHACTR3 PHOSPHO1 PIANP PID1 PIEZO2 PIK3R3 PIP PIP5K1B PITX2 PITX3 PKD2L1 PKDCC PKHD1 PKHD1L1 PKIA PKIB PKIG PLA2G4A PLAG1 PLAGL1 PLCB1 PLCE1 PLCH1 PLCL1 PLD5 PLEKHG1 PLEKHG3 PLEKHH2 PLEKHS1 PLP1 PLPPR1 PLPPR5 PLS3 PLSCR4 PLXDC2 PLXNA4 PMP2 PMP22 PODXL2 POSTN POU2F3 POU3F3 POU3F4 POU6F2 PPARGC1A PPFIA2 PPM1E PPM1L PPP1R14C PPP1R17 PPP1R1A PPP1R36 PPP1R9A PPP2R2B PPP2R2C PPP3R2 PPP4R4 PRDM8 PRELID3A PRELP PREX2 PRG2 PRKAA2 PRKCB PRKCG PRKCH PRKCQ PRKG1 PRLHR PRMT8 PROK1 PROK2 PROKR1 PROKR2 PROP1 PROX1 PRR29 PRRG4 PRRX1 PRRX2 PRSS12 PRSS16 PRSS41 PRUNE2 PSD2 PTCHD1 PTCHD4 PTGER3 PTGFR PTH1R PTH2 PTHLH PTN PTPN21 PTPRB PTPRD PTPRN PTPRR PTPRT PTPRZ1 PVALB PYDC1 QRFPR RAB19 RAB29 RAB31 RAB37 RAB3C RAD21 RAD51AP2 RADX RAI2 RALYL RARB RASEF RASGEF1B RASGRF1 RASGRP3 RASL12 RASSF6 RASSF9 RBFOX1 RBFOX3 RBM11 RBM20 RBM46 RBMS3 RBP7 RCAN2 RD3L RDH8 REEP1 REEP5 RELN RERG RFPL4A RFPL4AL1 RFX6 RGL1 RGMA RGMB RGS13 RGS6 RGS7BP RGS9 RHCG RHOBTB1 RHOJ RHOU RIMBP2 RIMS1 RIMS2 RIPOR3 RIPPLY2 RNASE10 RNASE11 RNASE12 RNASE2 RNASE3 RND1 RNF128 RNF144B RNF43 ROBO1 ROBO2 ROBO3 ROPN1 ROPN1B ROR2 RORB RPH3A RPL38 RPRM RPRML RPS6KA2 RRBP1 RSAD2 RSPH4A RSPO1 RSPO2 RSPO3 RTKN2 RTL4 RTN1 RTN4RL2 RUBCNL RUFY4 RUNDC3B RUNX1T1 RXFP1 RXFP2 RXRG RYR2 RYR3 S100A8 S1PR1 SACK1B SALL2 SALL4 SAMD14 SAMD3 SATB1 SBK1 SBSPON SCEL SCG3 SCGB1D1 SCGB1D4 SCGB3A1 SCGB3A2 SCGN SCIN SCML4 SCN10A SCN1A SCN3A SCN4B SCN9A SCNN1B SCNN1G SCUBE1 SDHAF3 SELL SEM1 SEMA3A SEMA3E SEMA4A SEMA5B SEMA6A SEMA6D SEMG1 SEMG2 SEPTIN4 SERPINB2 SERTM1 SEZ6 SEZ6L SFMBT2 SFRP2 SFRP4 SGCD SGCZ SGIP1 SGPP1 SH3BGRL2 SH3GL2 SH3GL3 SH3RF3 SHANK1 SHD SHISA2 SHISA6 SHISA7 SHOX2 SHROOM2 SHROOM3 SIAH3 SIDT1 SIGLEC14 SIGLEC6 SIRPG SKAP1 SKIDA1 SKOR1 SKOR2 SLAIN1 SLC16A12 SLC16A9 SLC17A6 SLC17A7 SLC18A1 SLC1A2 SLC1A3 SLC1A4 SLC24A2 SLC24A3 SLC24A4 SLC25A48 SLC26A4 SLC26A5 SLC26A9 SLC27A2 SLC27A6 SLC30A3 SLC32A1 SLC35F1 SLC35F4 SLC38A11 SLC39A12 SLC44A5 SLC45A4 SLC4A10 SLC4A4 SLC5A7 SLC5A8 SLC60A1 SLC6A1 SLC6A2 SLC6A4 SLC6A5 SLC7A14 SLC7A2 SLC7A8 SLC8A1 SLC8A2 SLC8A3 SLCO1B3 SLCO1C1 SLCO4C1 SLCO5A1 SLFN11 SLFN5 SLIT1 SLIT2 SLIT3 SLITRK2 SLITRK4 SMARCA1 SMIM10L2B SMIM30 SMOC1 SMOC2 SMTNL2 SNAI1 SNAI2 SNCA SNCAIP SNTB1 SNTG1 SNTG2 SOCS2 SORCS1 SOWAHA SOWAHB SOX11 SOX14 SOX2 SOX3 SOX5 SP5 SP6 SP8 SPATA16 SPATA19 SPC25 SPINK5 SPMIP7 SPO11 SPOCK3 SPP1 SPRR1A SPRR2A SPRR2B SPRR2D SPRR2G SPTB SPTSSB SRCIN1 SRD5A2 SRI SRRM4 SST SSTR1 SSTR2 SSTR5 ST14 ST18 ST3GAL6 ST6GALNAC5 ST8SIA1 ST8SIA2 ST8SIA4 ST8SIA6 STAC STK32A STMND1 STON1-GTF2A1L STON2 STOX1 STRA6 STUM STXBP5L STXBP6 SUN3 SV2B SV2C SYBU SYCP1 SYK SYN3 SYNDIG1L SYNE1 SYNPO2 SYNPR SYPL2 SYT1 SYT10 SYT11 SYT14 SYT16 SYT2 SYT3 SYT5 TAAR1 TAAR2 TAAR5 TAAR6 TAAR8 TAC1 TACR1 TACR3 TACSTD2 TAFA1 TAFA2 TAGAP TANGO2 TAS2R39 TAS2R40 TAT TBC1D1 TBC1D21 TBC1D8B TBX10 TC2N TCEAL5 TCERG1L TCF21 TCF4 TCHHL1 TCL1B TCP10L TDRD10 TDRD5 TEKT1 TEKT3 TENM2 TENM4 TESPA1 TEX48 TFAP2A TFAP2B TFAP2D TFF1 TG TGFA THSD7A THSD7B TINAG TJP3 TLE4 TLL1 TLR2 TLR4 TMC5 TMCC2 TMCC3 TMCO5A TMEM100 TMEM106B TMEM108 TMEM114 TMEM125 TMEM132B TMEM132C TMEM132D TMEM132E TMEM151B TMEM163 TMEM178A TMEM200A TMEM200C TMEM229A TMEM229B TMEM233 TMEM266 TMEM38B TMEM47 TMEM52B TMEM59L TMEM71 TMEM74 TMOD1 TMPRSS13 TMPRSS2 TMPRSS4 TMSB15A TNC TNFRSF11A TNFRSF19 TNFSF4 TNFSF8 TNIK TNMD TNNT1 TNR TOM1L1 TOX3 TPBGL TPD52L1 TPH2 TPM3 TRABD2A TRABD2B TRAPPC3L TRAT1 TRHDE TRHR TRIM36 TRPC4 TRPC5 TRPC6 TRPC7 TRPM3 TRPM8 TRPV6 TSHR TSHZ2 TSLP TSPAN12 TSPAN2 TSPAN33 TSPAN5 TSPAN7 TSPAN8 TSPEAR TSPOAP1 TTC29 TTC9 TTLL10 TTLL6 TTN TUBB2B TWIST1 TXNDC5 TXNIP UBQLN3 UCN3 UGT3A2 UGT8 UMODL1 UNC13C UNC5B UNC5C UNC79 URAD USP2 VAX2 VCAN VEPH1 VGF VGLL2 VGLL3 VIP VNN2 VSNL1 VSTM2A VSTM2L VWA2 VWA5B2 WDR72 WHRN WIF1 WIPI1 WLS WNT11 WNT16 WNT2 WNT3 WNT5B WNT6 WNT7B WNT8B WSCD1 WSCD2 XAGE5 XCL1 XKR4 XKR7 YPEL4 ZACN ZBTB10 ZBTB18 ZBTB20 ZDHHC22 ZFHX4 ZFPM2 ZHX2 ZIC3 ZMYND15 ZNF385B ZNF385D ZNF462 ZNF516 ZNF518A ZNF574 ZNF608 ZNF704 ZNF718 ZNF804A ZNF804B ZNF827 ZNF831 ZNF883

Column: 41419_2024_7011_MOESM5_ESM.xlsx-ChIPseq_positive_promoters-Unnamed_4
Genes (805): A1CF A2M ABCA13 ABCA6 ABCA8 ABCA9 ABCB5 ABRA ACAN ACKR1 ACTC1 ACTN2 ADAMDEC1 ADAMTS16 ADAMTS18 ADAMTS19 ADAMTSL1 ADCY8 ADCYAP1 ADD3 ADGRE3 ADGRG7 AHSG AIM2 AKAIN1 ALDH1A1 ALDH3B2 ALOX5AP ALX1 ANKFN1 ANKRD30BL ANKRD34C ANKRD7 ANKUB1 ANO3 ANO4 APLNR APOB ARHGAP15 ARHGAP28 ARHGAP36 ARHGAP6 ASB2 ASB4 ASCL4 ASIC2 ASTN1 ASZ1 ATP10B ATP13A5 ATP6V1G3 ATP8B4 B3GAT1 B3GNT6 BCAS1 BHLHE22 BICC1 BLID BLNK BPIFC BRINP3 BRS3 BSPH1 BSX BTLA C1QTNF7 C4BPA C6 C8A CA10 CABS1 CACNA1A CACNA1E CACNG3 CACNG5 CACNG8 CADM3 CALHM4 CALN1 CAPN6 CBLN4 CCDC181 CCDC198 CCDC60 CCKAR CCL1 CCL11 CCL7 CCN4 CCND2 CCR2 CCR5 CD1A CD1B CD1C CD1E CD200 CD200R1 CD300E CD5L CD69 CD70 CDH13 CDH26 CDH6 CEACAM21 CEACAM4 CEACAM7 CELF2 CES5A CFAP65 CFAP99 CFH CFHR5 CFTR CGA CHAT CHL1 CHN2 CHODL CHP2 CHRDL1 CHRM1 CHRM2 CHRNA2 CHST4 CIMAP1C CLC CLDN17 CLDN8 CLEC12A CLEC12B CLEC2A CLEC4D CLEC4E CLVS1 CMA1 CMKLR1 CNGA2 CNGB3 CNTN2 CNTN6 CNTNAP4 CNTNAP5 COL25A1 COL2A1 COL6A5 COL9A1 COLEC10 CPED1 CPLX3 CPVL CR1 CRCT1 CRNN CSMD1 CSNK1A1L CSRNP3 CTLA4 CTNNA3 CTSG CTXN2 CTXN3 CXCL5 CYP11B1 CYP11B2 CYP2A7 CYP39A1 DBX1 DCC DCD DCN DCSTAMP DEFB115 DEFB118 DEFB119 DEFB121 DEFB126 DGKB DGKG DGKK DLL1 DLX6 DMBT1 DNAH9 DOCK3 DOK5 DPP10 DPP6 DPYS DRAXIN DRD3 DSC2 EDN3 EGFL6 ELN EMILIN1 EML4 ENPP2 ENTPD1 EPB41L3 ERP27 ETS1 F13A1 F5 FABP4 FABP7 FABP9 FAM131B FAM135B FAM20A FAM237A FATE1 FCAMR FCAR FCRL1 FCRL3 FCRL4 FERD3L FEZF2 FFAR2 FGA FGF14 FGF23 FHL5 FLG FLI1 FMO1 FMO2 FOLR2 FOXB1 FOXI2 FOXN1 FPR2 FRMPD4 FSHR FTMT FXYD6 GABRA2 GABRA4 GABRB3 GABRE GABRG1 GABRQ GABRR3 GAL3ST4 GALNT15 GALNT8 GALNT9 GAP43 GAPT GAS2 GASK1B GBA3 GCG GCKR GCSAML GFI1B GFY GIMAP5 GIMD1 GJD2 GLYAT GPR101 GPR149 GPR15 GPR26 GPR50 GPR85 GPX6 GRIA1 GRIA4 GRIK1 GRIN2A GRIN2B GRIN3A GRM1 GRM7 GRM8 GRP GRXCR1 GSTP1 GSX2 GTF2A1L GUCA1C GUCY2F GYS2 GZMK HAPLN2 HBE1 HBG1 HEMGN HGF HHLA1 HJV HMGB4 HOXB3 HOXB8 HP HRNR HS3ST2 HS3ST4 HS3ST5 HSD17B2 HTR2A HTR4 HTR5A IAPP IFI16 IFNA13 IFNA2 IFNA5 IFNA6 IGF1 IGF2BP1 IGF2BP3 IGFBP5 IGFL1 IGFN1 IGLON5 IGSF10 IKZF1 IKZF3 IL10 IL12B IL17A IL18RAP IL19 IL26 IL37 IL5RA ILDR2 ISLR2 ITGA8 ITK ITPRIPL1 JAKMIP2 JAM3 JAML KCNA1 KCNA3 KCNA5 KCNA6 KCNAB1 KCND3 KCNIP1 KCNIP4 KCNJ15 KCNJ16 KCNJ9 KCNK10 KCNMB2 KCNN3 KEL KHDRBS2 KIF2B KISS1 KLHDC8A KLHL14 KLK1 KLK2 KLK3 KLK4 KLRF1 KPRP KRT1 KRTAP11-1 KRTAP12-1 KRTAP13-1 KRTAP13-2 KRTAP13-3 KRTAP13-4 KRTAP15-1 KRTAP19-1 KRTAP19-5 KRTAP19-8 KRTAP21-1 KRTAP23-1 KRTAP24-1 KRTAP25-1 KRTAP26-1 KRTAP27-1 KRTAP5-5 KRTAP5-9 KRTAP8-1 KRTAP9-4 KRTAP9-9 L3MBTL4 LAIR1 LAIR2 LAMA1 LAMA2 LCE1A LCE1B LCE1C LCE1D LCE1E LCE1F LCE2A LCE2B LCE2D LCE6A LDB2 LEF1 LELP1 LEMD1 LGALS13 LHFPL4 LHX5 LILRA1 LILRA2 LILRA3 LILRA5 LILRB1 LILRB2 LILRB4 LILRB5 LIN28B LIPK LPL LPO LRCH2 LRIT2 LRRC30 LRRC38 LRRC3B LRRC55 LRRC71 LRRC72 LRRTM1 LRRTM3 LSAMP LUM LY6H LZTS1 MAGEL2 MAS1 MC3R MCTP2 MEF2C MEOX2 MGAM2 MID1 MKRN3 MKX MMP10 MMP2 MMP3 MMRN1 MOBP MORC1 MOS MPO MROH5 MS4A1 MS4A12 MS4A13 MS4A14 MS4A2 MS4A3 MS4A4A MS4A5 MS4A6A MS4A7 MSC MT1HL1 MTCL3 MUC15 MYCT1 MYH1 MYH13 MYH15 MYH2 MYH4 MYLK4 MYOCD MYOM2 MYT1L NAALAD2 NACA2 NCAN NCKAP1L NDN NDST4 NEFL NELL1 NEUROD1 NEUROD4 NEUROD6 NKX2-4 NLGN4X NLRP11 NLRP13 NLRP5 NLRP8 NLRP9 NME8 NOS1 NPAS4 NPFFR2 NPPB NPS NPSR1 NPVF NPY NPY2R NR5A2 NRN1 NSG2 NTF3 NTM NTS NXPE1 OC90 OLFM3 OOSP2 OPALIN OPCML OPN5 OPRL1 OR10A3 OR10G4 OR10G7 OR10H2 OR11G2 OR13C3 OR13F1 OR14I1 OR1A2 OR1D2 OR1G1 OR2AG2 OR2B11 OR2G2 OR2K2 OR2S2 OR2Y1 OR3A1 OR4C3 OR4D1 OR4D10 OR4D2 OR4K1 OR4K13 OR4K2 OR4K5 OR4L1 OR4N4 OR4X2 OR51E1 OR51E2 OR51G1 OR51Q1 OR51V1 OR52A5 OR52D1 OR52H1 OR52K1 OR56A1 OR5AC2 OR5AU1 OR5H15 OR5K3 OR5K4 OR6B2 OR6C3 OR6C6 OR6C65 OR6C68 OR6C70 OR6C74 OR6C75 OR6F1 OR6K2 OR6N1 OR6N2 OR6T1 OR9I1 OSTN OTOP2 OVCH2 PALMD PAX4 PCDH15 PCSK1 PDE1C PDYN PFKFB2 PGLYRP4 PHACTR3 PIEZO2 PIP PKD2L1 PKHD1 PLA2G4A PLD5 PLEKHS1 PLP1 PMP2 POSTN POU2F3 POU3F3 POU3F4 POU6F2 PPP1R17 PPP3R2 PRELP PRG2 PRKAA2 PRKCB PRKCQ PRLHR PRMT8 PROK1 PROKR2 PROP1 PROX1 PRSS16 PRSS41 PTH2 PTPRN PTPRR QRFPR RASSF9 RBFOX1 RBFOX3 RBM46 RBMS3 RD3L RDH8 RFPL4A RFPL4AL1 RGS13 RHOJ RIPPLY2 RNASE10 RNASE11 RNASE12 RNASE2 RNASE3 ROPN1 ROPN1B RPH3A RSPO2 RTL4 RXFP1 RXFP2 RYR2 RYR3 S100A8 S1PR1 SAMD3 SBSPON SCEL SCG3 SCGB1D1 SCGB1D4 SCGB3A2 SCGN SCML4 SCN10A SCN1A SCN3A SDHAF3 SEMA3A SEMA4A SEMG1 SEMG2 SERPINB2 SERTM1 SFRP2 SGCD SGIP1 SH3GL2 SH3RF3 SHROOM3 SIGLEC14 SIGLEC6 SIRPG SKOR2 SLAIN1 SLC17A6 SLC18A1 SLC24A2 SLC26A4 SLC26A9 SLC32A1 SLC35F4 SLC39A12 SLC45A4 SLC5A7 SLC6A1 SLC6A2 SLC6A5 SLC7A14 SLCO1B3 SLCO1C1 SLFN11 SLITRK2 SMOC1 SNTG1 SOX14 SPATA16 SPATA19 SPINK5 SPMIP7 SPO11 SPOCK3 SPP1 SPRR1A SPRR2A SPRR2B SPRR2D SPRR2G SRD5A2 SRRM4 SST SSTR5 ST18 ST8SIA2 STAC STK32A STON1-GTF2A1L SUN3 SV2B SYCP1 SYNPR SYT14 TAAR1 TAAR2 TAAR5 TAAR6 TAAR8 TAFA1 TAGAP TAS2R39 TAS2R40 TAT TBC1D21 TBX10 TCEAL5 TCERG1L TCF21 TCHHL1 TCL1B TCP10L TENM2 TESPA1 TEX48 TFAP2B TFAP2D TG THSD7B TINAG TLR4 TMCO5A TMEM108 TMEM114 TMEM132C TMEM132D TMEM132E TMEM178A TMEM200C TMEM233 TMEM52B TMEM71 TMPRSS13 TNFSF4 TNFSF8 TNMD TNNT1 TNR TPH2 TRAPPC3L TRAT1 TRHR TRPC5 TRPC7 TRPM3 TRPM8 TRPV6 TSLP TSPAN8 TSPOAP1 TTLL10 TTN UBQLN3 UCN3 UMODL1 URAD VCAN VGLL2 VIP VNN2 WDR72 WNT2 WNT8B XAGE5 XCL1 XKR4 ZACN ZFHX4 ZNF385D ZNF831 ZNF883

Column: 41419_2024_7011_MOESM5_ESM.xlsx-ChIPseq_positive_promoters-Unnamed_8
Genes (1134): AASS ABCB1 ABCB4 ABLIM1 ACADL ACE ACHE ACKR3 ACO1 ACOXL ACP7 ACSF3 ACSS1 ACVR1C ACY3 ADAMTS1 ADAMTS17 ADAMTS3 ADAMTS6 ADAMTS8 ADAMTS9 ADAMTSL3 ADARB2 ADCY1 ADCY2 ADCY5 ADGRB3 ADGRL2 ADGRV1 ADORA1 ADRA1A ADRA2A ADRB2 AFF2 AFF3 AGAP2 AGTR1 AHR AK9 AKT3 ALCAM ALDH1A2 ALK ALOX5 AMER2 AMER3 AMMECR1 AMOT AMPH AMZ1 ANGPT1 ANK2 ANK3 ANKRD35 ANKRD6 ANKRD63 ANKS1B ANO2 ANO5 ANOS1 ANTXR1 ANTXR2 AP1M2 APBA1 APBB1IP APLN AQP4 ARFGEF3 ARG2 ARHGAP22 ARHGAP24 ARHGEF40 ARHGEF6 ARID3B ARID3C ARID5B ARMCX3 ARMCX6 ARMH4 ARPP21 ASCL1 ASCL2 ASIC1 ASTN2 ASXL3 ATF3 ATL1 ATOH1 ATOH8 ATP12A ATP13A4 ATP1B2 ATP2A3 ATP2C2 ATP6V1C2 ATP8A1 ATP8B2 ATRNL1 ATXN7L1 AVPR1A AVPR1B AXIN2 B3GALT5 B3GAT2 B4GALNT2 B4GALNT3 BAALC BACH2 BAGE BAMBI BATF3 BCL11A BCL2 BDNF BEGAIN BEND4 BET1 BHLHE41 BICDL2 BMI1 BMP4 BMP6 BMP7 BMPER BMPR1B BNC2 BRD3 BRINP1 BRINP2 BSPRY BTC C1QTNF2 C2CD4A CA14 CA8 CACNA1D CACNA1G CACNA2D1 CACNB2 CACNB4 CACNG2 CACNG4 CADM2 CADM4 CADPS CADPS2 CALB1 CALB2 CALCR CALD1 CAMK2D CAMK4 CAMKV CARD6 CBLN2 CBX2 CCDC170 CCDC177 CCDC184 CCKBR CCL2 CCNA1 CCNO CCSER1 CD1D CD58 CDC20B CDC37 CDC42EP3 CDC42EP5 CDC50B CDH1 CDH10 CDH2 CDH20 CDH22 CDH3 CDH4 CDH7 CDH8 CDHR1 CDK5R2 CDK6 CEBPA CELF3 CELF4 CELF6 CEMIP CERKL CFAP299 CFAP58 CGN CH25H CHGB CHRDL2 CHRM3 CHRNA3 CHRNA7 CHRNB2 CHST8 CHST9 CHSY3 CITED1 CLDN7 CLIC5 CLIC6 CLK3 CLSTN2 CLUL1 CMTM8 CNR1 CNTFR CNTN1 CNTN4 CNTN5 COBL COL12A1 COL13A1 COL19A1 COL21A1 COL4A4 COL8A1 COLEC12 COPZ2 CPLX2 CPNE4 CPNE5 CR2 CRB1 CREB5 CREG2 CRISPLD1 CRYBG3 CSGALNACT1 CSMD3 CSRP1 CSRP2 CTNNA2 CTTNBP2 CUX2 CXADR CXCL1 CXCL3 CXCR4 CXXC4 CYBRD1 CYP1B1 CYP24A1 CYP26A1 CYP26B1 CYP27B1 CYP27C1 CYP2J2 CYS1 DAAM1 DAAM2 DAB1 DAB2 DACH1 DACH2 DACT1 DAPK2 DBX2 DCLK2 DEGS2 DGKI DHH DHRS3 DIRAS2 DKK2 DLC1 DLG2 DLGAP1 DLGAP4 DLX3 DLX4 DLX5 DNAH6 DNM3 DOCK10 DOCK11 DOCK4 DOK6 DPYSL3 DPYSL5 DRC5 DRD1 DRD2 DSCAML1 DTNA DTNB DUSP22 DYSF EBF1 EDAR EDIL3 EDN1 EFNA3 EGFLAM EGR2 EGR3 ELAVL2 ELAVL4 ELMO1 ELOVL3 EMC2 EML5 EML6 EMX1 ENPP5 EPB41L4A EPCAM EPHA10 EPHA3 EPHA5 EPHA6 EPHA7 EPHB6 EPN3 ERBB4 ESM1 ESR1 ESR2 ESRP1 ESRRG ETV4 EVX2 EYA1 EYA4 FAM110C FAM120B FAM133B FAM13C FAM162B FAM163A FAM181B FAM184A FANCE FBN3 FBP1 FBRSL1 FBXL7 FGF12 FGF13 FGF20 FGF3 FGF5 FGF9 FHAD1 FIBIN FIGN FKBP1B FLT1 FLT3 FN1 FNDC4 FNDC5 FOLH1 FOXA1 FOXA3 FOXC1 FOXI3 FOXN4 FOXO4 FOXP1 FOXP2 FOXQ1 FRAS1 FRAT2 FREM3 FRK FRMD4A FRMD4B FRMPD1 FST FSTL4 FSTL5 FUT9 FXYD3 FXYD7 GAB2 GAB3 GABRB1 GABRB2 GABRG3 GADL1 GALNT13 GALNT3 GALNTL6 GASK1A GATA5 GATM GBX1 GCGR GDF6 GDNF GFRA1 GJA1 GJA3 GJB2 GJC3 GLI1 GLIPR1L1 GLRB GMNC GMPR GNAS GNG8 GOLGA7B GOLM1 GPAT3 GPC5 GPC6 GPM6A GPM6B GPR158 GPR160 GPR162 GPR37 GPR63 GPR78 GPRIN3 GRB10 GRB14 GREB1 GREM2 GRHL2 GRHL3 GRIA2 GRID2 GRIK3 GRM3 GRM4 GSN GSX1 GUCY1A1 GUCY1A2 GULP1 HAPLN1 HAS2 HCAR1 HCN1 HDAC9 HDGFL3 HECW1 HELB HELT HERC5 HES7 HEY2 HHIP HLF HMCN1 HMSD HOPX HOXB4 HOXB7 HOXB9 HOXC8 HOXD11 HPGD HRH2 HRH3 HRK HS3ST1 HS6ST3 HTR1B HTR1E HTR1F ICA1 ID4 IGDCC3 IGDCC4 IGFBP7 IGFL4 IGSF11 IGSF21 IGSF3 IGSF9 IL10RA IL1RAPL2 IL20RA IL7 INHBB INSM2 INSYN1 IQGAP2 IQSEC2 IRF8 IRS4 ISL1 ISM1 ITGA11 ITGA7 JAM2 KALRN KANK1 KAT2B KAZN KCNA2 KCNB2 KCNC3 KCND2 KCNE4 KCNG1 KCNH5 KCNJ3 KCNJ6 KCNJ8 KCNK12 KCNK13 KCNK2 KCNK4 KCNK9 KCNMB4 KCNN1 KCNQ2 KCNQ3 KCNQ5 KCNS3 KCNT2 KCNV1 KCTD1 KCTD16 KCTD8 KDF1 KHDRBS3 KIAA0319 KIAA1217 KIAA1614 KIF1A KIF21B KIF26B KIRREL3 KIT KLF14 KLF15 KLHL32 KMO LAD1 LAMB1 LARGE1 LBH LDLRAD4 LGI2 LGI3 LGR5 LGR6 LHFPL3 LHX4 LHX9 LIN7A LINGO1 LINGO2 LIPG LKAAEAR1 LLGL2 LMO2 LMO3 LONRF2 LONRF3 LPAR1 LRAT LRATD1 LRFN5 LRP1B LRP2 LRP4 LRRC15 LRRC4C LRRC7 LRRC9 LRRCC1 LRRN1 LTBP4 LUZP2 LYPD1 LYPD6B LYRM9 LYSMD2 MAD2L2 MAEL MAF MAK MAL2 MAML3 MAN1A1 MAP2K6 MAP3K13 MAP7 MAPK4 MAPKAPK2 MAPRE2 MAPRE3 MARCKS MARK1 MARVELD3 MAST4 MATN3 MBNL3 MCTP1 MDFIC MDGA1 MDK MECOM MEGF10 MEGF11 MEIS3 MERTK MINAR1 MLLT3 MLLT6 MMP16 MOB3B MOXD1 MPP1 MPP2 MPP7 MPPED2 MS4A15 MSI1 MTMR6 MTUS1 MTUS2 MXI1 MXRA5 MYB MYCN MYH11 MYO10 MYO5B MYO5C MYO6 MYRIP MYT1 N4BP3 NAV1 NAV2 NCALD NCAM1 NCAM2 NCKAP5 NDNF NDRG2 NECAB1 NECTIN3 NEGR1 NELL2 NEURL1 NEUROD2 NEUROG2 NEUROG3 NFATC2 NFE2 NFIA NGFR NHLH2 NIBAN1 NINJ2 NKAIN2 NKAIN3 NLGN1 NMU NOL4 NOTCH3 NOTUM NPAS1 NPAS3 NPFFR1 NPL NPNT NPTX1 NPTX2 NPY1R NPY5R NR1D2 NR3C2 NREP NRG1 NRG3 NRP2 NRXN1 NRXN2 NRXN3 NSUN7 NTN1 NTN4 NTNG1 NTNG2 NTRK1 NTRK2 NTSR1 NXPH1 NXPH2 NXPH3 NXPH4 OCLN OGDHL OLFM1 OLFM2 ONECUT1 ONECUT2 OPRD1 OR9A4 OSBP2 OVOL1 OVOL2 OXR1 OXTR P2RX2 P2RY1 P2RY2 P3H2 PAH PAK3 PAK5 PAK6 PALLD PAPPA PAQR5 PARD3B PARM1 PCDH1 PCDH17 PCDH19 PCDH20 PCDH9 PCED1B PCLO PCP4 PCP4L1 PCSK2 PCSK5 PDE1B PDE2A PDE3A PDE4B PDE4D PDE4DIP PDE8B PDGFRA PDZRN4 PEG10 PELI2 PEX5L PGR PHACTR1 PHOSPHO1 PIANP PID1 PIK3R3 PIP5K1B PITX2 PITX3 PKDCC PKHD1L1 PKIA PKIB PKIG PLAG1 PLAGL1 PLCB1 PLCE1 PLCH1 PLCL1 PLEKHG1 PLEKHG3 PLEKHH2 PLPPR1 PLPPR5 PLS3 PLSCR4 PLXDC2 PLXNA4 PMP22 PODXL2 PPARGC1A PPFIA2 PPM1E PPM1L PPP1R14C PPP1R1A PPP1R36 PPP1R9A PPP2R2B PPP2R2C PPP4R4 PRDM8 PRELID3A PREX2 PRKCG PRKCH PRKG1 PROK2 PROKR1 PRR29 PRRG4 PRRX1 PRRX2 PRSS12 PRUNE2 PSD2 PTCHD1 PTCHD4 PTGER3 PTGFR PTH1R PTHLH PTN PTPN21 PTPRB PTPRD PTPRT PTPRZ1 PVALB PYDC1 RAB19 RAB29 RAB31 RAB37 RAB3C RAD21 RAD51AP2 RADX RAI2 RALYL RARB RASEF RASGEF1B RASGRF1 RASGRP3 RASL12 RASSF6 RBM11 RBM20 RBP7 RCAN2 REEP1 REEP5 RELN RERG RFX6 RGL1 RGMA RGMB RGS6 RGS7BP RGS9 RHCG RHOBTB1 RHOU RIMBP2 RIMS1 RIMS2 RIPOR3 RND1 RNF128 RNF144B RNF43 ROBO1 ROBO2 ROBO3 ROR2 RORB RPL38 RPRM RPRML RPS6KA2 RRBP1 RSAD2 RSPH4A RSPO1 RSPO3 RTKN2 RTN1 RTN4RL2 RUBCNL RUFY4 RUNDC3B RUNX1T1 RXRG SACK1B SALL2 SALL4 SAMD14 SATB1 SBK1 SCGB3A1 SCIN SCN4B SCN9A SCNN1B SCNN1G SCUBE1 SELL SEM1 SEMA3E SEMA5B SEMA6A SEMA6D SEPTIN4 SEZ6 SEZ6L SFMBT2 SFRP4 SGCZ SGPP1 SH3BGRL2 SH3GL3 SHANK1 SHD SHISA2 SHISA6 SHISA7 SHOX2 SHROOM2 SIAH3 SIDT1 SKAP1 SKIDA1 SKOR1 SLC16A12 SLC16A9 SLC17A7 SLC1A2 SLC1A3 SLC1A4 SLC24A3 SLC24A4 SLC25A48 SLC26A5 SLC27A2 SLC27A6 SLC30A3 SLC35F1 SLC38A11 SLC44A5 SLC4A10 SLC4A4 SLC5A8 SLC60A1 SLC6A4 SLC7A2 SLC7A8 SLC8A1 SLC8A2 SLC8A3 SLCO4C1 SLCO5A1 SLFN5 SLIT1 SLIT2 SLIT3 SLITRK4 SMARCA1 SMIM10L2B SMIM30 SMOC2 SMTNL2 SNAI1 SNAI2 SNCA SNCAIP SNTB1 SNTG2 SOCS2 SORCS1 SOWAHA SOWAHB SOX11 SOX2 SOX3 SOX5 SP5 SP6 SP8 SPC25 SPTB SPTSSB SRCIN1 SRI SSTR1 SSTR2 ST14 ST3GAL6 ST6GALNAC5 ST8SIA1 ST8SIA4 ST8SIA6 STMND1 STON2 STOX1 STRA6 STUM STXBP5L STXBP6 SV2C SYBU SYK SYN3 SYNDIG1L SYNE1 SYNPO2 SYPL2 SYT1 SYT10 SYT11 SYT16 SYT2 SYT3 SYT5 TAC1 TACR1 TACR3 TACSTD2 TAFA2 TANGO2 TBC1D1 TBC1D8B TC2N TCF4 TDRD10 TDRD5 TEKT1 TEKT3 TENM4 TFAP2A TFF1 TGFA THSD7A TJP3 TLE4 TLL1 TLR2 TMC5 TMCC2 TMCC3 TMEM100 TMEM106B TMEM125 TMEM132B TMEM151B TMEM163 TMEM200A TMEM229A TMEM229B TMEM266 TMEM38B TMEM47 TMEM59L TMEM74 TMOD1 TMPRSS2 TMPRSS4 TMSB15A TNC TNFRSF11A TNFRSF19 TNIK TOM1L1 TOX3 TPBGL TPD52L1 TPM3 TRABD2A TRABD2B TRHDE TRIM36 TRPC4 TRPC6 TSHR TSHZ2 TSPAN12 TSPAN2 TSPAN33 TSPAN5 TSPAN7 TSPEAR TTC29 TTC9 TTLL6 TUBB2B TWIST1 TXNDC5 TXNIP UGT3A2 UGT8 UNC13C UNC5B UNC5C UNC79 USP2 VAX2 VEPH1 VGF VGLL3 VSNL1 VSTM2A VSTM2L VWA2 VWA5B2 WHRN WIF1 WIPI1 WLS WNT11 WNT16 WNT3 WNT5B WNT6 WNT7B WSCD1 WSCD2 XKR7 YPEL4 ZBTB10 ZBTB18 ZBTB20 ZDHHC22 ZFPM2 ZHX2 ZIC3 ZMYND15 ZNF385B ZNF462 ZNF516 ZNF518A ZNF574 ZNF608 ZNF704 ZNF718 ZNF804A ZNF804B ZNF827
